Source: Rummagene, which extracts columns of genes from supplementary tables. Genes are given as human symbols even where the study used another organism, and not in the table's order.

Genes (5): HPRT1 IFIT3 IFIT1 YWHAZ ISG15
Column: 41598_2023_Article_37437.nxml--Primer_name; 41598_2023_Article_37437.pdf-1-Primer_name
Caption: The primers used are shown in Table **2**  Primers informationIFNωExIFNωpGEX-6P-1HPRT1YWHAZMx1ISG15ISG56IFIT3

Paper: PMC10313714
